Gene lists read by software from the paper's tables and supplementary files (Rummagene). Names were converted to human gene symbols, whatever the organism studied; row order is not kept.

Genes (14): BCL2L11 CAV1 CDH3 COL6A1 CTNNB1 EEF2K EIF4E EIF4EBP1 IGF1R KIT PEA15 PECAM1 PTEN RPS6KB1
Column: v1.xml-Table_2-Right_vs_left

Paper: PMC3708474
